Paper: PMC9772558
Gene lists read by software from the paper's tables and supplementary files (Rummagene). Names were converted to human gene symbols, whatever the organism studied; row order is not kept.

Column: mmc1.xlsx-CoIP_with_HDLBP_in_Huh7-Gene
Caption: library and investigate the potential mechanism by which HDLBP promotes the progression of HCC (**Supplementary Table 1**)  Supplementary Tables 1-3
Genes (573): SPMIP6 SHC3 SPTBN1 RCL1 PAXBP1 LAMP2 FBL THOC3 C1orf35 RPP25L PSIP1 USP10 ZNF326 SF3A1 DAB1 CCDC86 RAF1 DSG2 RPL14 UQCRC2 TPI1 TRPM2 CSTA DKK1 RBMS1 SVIL ABT1 DHX57 PURA GZF1 AFP PSMC4 WIPF2 LARP7 RPL21 KNSTRN EHD1 HMGN1 TMED1 CIRBP TMEM97 YLPM1 ASCC3 LYZ LYAR SNRPD1 SMCHD1 NGDN RBM34 GTF2I LMNB1 WRN ANKZF1 NOSTRIN CBX8 POTEJ NDUFA10 FLG2 CHMP1A LENG8 SUGP2 GRSF1 TAF12 TAF3 CHTOP UPF3B XRCC5 RBM47 DYNC1H1 PC CPSF4 RAB1B VTN SMN1 TMEM263 AGL RBPMS FOXK2 C1orf174 GOLGA2 DDX23 NFX1 SRSF10 RIOX1 AHNAK CPSF1 PPP1CC GTF3C3 NIFK LRRC40 RBM5 NAP1L1 GATA4 G3BP1 SMARCAL1 UPF1 CLTA PARD3 RBM8A RBM14 LLPH LRRC59 HADHA LARP4 CRBN SPECC1L DENND1A ACSL4 PCBP2 NELFE DIDO1 ARF4 SNRPF EIF2B1 G3BP2 RCC1 RRP15 CKB GTF2E2 NMNAT1 GAPDH RBM28 TKT SNRPD2 PCBP1 GNAS YTHDF1 CSNK2A1 KHSRP P4HA1 MAN2A2 GFPT1 DIRAS2 ALKBH5 MTREX SMAD9 CEP85 KARS1 THYN1 TEX10 MAP3K20 RAB2A CLINT1 NONO TMEM237 VAPA MRTO4 TRA2A GTPBP10 MRPL43 CENPV RBM15 RIOK2 CHMP4B SAE1 RFC4 LAMP1 DCAF7 CCNK SNRNP70 RSBN1 SMARCC2 MATR3 TMA16 PPP1CB FLNA TOP1 GATAD2A ARF1 TGM2 AKAP8 TMOD1 COL14A1 CGN PRPF8 FAM120C PKM CLTB PCSK6 RBMXL3 CLASP1 AMBP PABPC1 SNRPB CLIC1 TSR1 PPP1R10 XPC ATP13A1 SSR4 MKI67 MARCKS NUDT21 GAR1 YTHDF2 SRRT S100A10 ATP1B1 CWC15 A2M CHD4 CD2BP2 EIF2B4 COL11A1 CMSS1 TCP1 SNRPD3 EP400 UCHL1 COPG1 AKR1C2 MORC2 SRPK1 ACOT8 WFS1 GTF2H2 AGPS U2AF2 AATF FEN1 EEF1A1 DAZAP1 MT-CO2 SNU13 CPSF2 GPC3 THOC5 LSG1 DRG1 TMED9 LMO7 PRPF40A OBSL1 SNRNP40 DCUN1D3 ACAD11 MEX3C BRAF ATP1A1 YTHDF3 FARP1 FLRT3 NAMPT MARCKSL1 RACGAP1 FABP1 NUMA1 TNRC6B UACA LACTB SMARCC1 LRRC47 UHRF1 TASP1 TFIP11 RAB8A SPTAN1 MOGS RALY MAZ UBAP2L RBMX2 CDC42BPB TCERG1 EWSR1 DHX15 PABPC4 FTSJ3 FTL TARBP2 CPSF7 PABPN1 FASN MSI1 CPEB4 RAP1B ASCC2 EBNA1BP2 LRRFIP2 PHC2 PHF2 ALDOA SRRM1 DCD REPS1 PRPF38B RBM3 RBM42 RBM27 SUCLA2 POP7 LUC7L2 PRPF6 PEG10 CKAP2L KRR1 CCT8 ARL1 GTF3C5 MRM1 CLTC GPATCH4 UBE2NL PHB2 DDX20 TNIK FBXO46 CHD7 NRAS GEMIN2 GNL3 VDAC1 TRIP4 ARHGDIA FIP1L1 CPNE1 RAB5A RUVBL1 TAF15 NHP2 THOC1 CCDC106 CDKN2A SF1 UNC45A CHD3 CSDE1 TOE1 GPI PIP GOLGA8B ADD3 STAU2 CKAP4 HERC2 CPSF6 FADS2 CDC40 AP3B1 VRK2 CDK12 RFC2 NXT2 EEFSEC SRP19 RBMX AGO2 SCAF4 KLF16 PDZD11 RAN LBR CEP78 HAX1 STOM PSMB6 CCT5 SQSTM1 RBM15B VCP TMED4 SRSF11 TEFM RACK1 SF3B1 SSR3 SRP9 SERPINE1 ADH1B CORO1B CCDC47 RUVBL2 RAE1 SNAP23 CHD2 RAI14 CBX3 RAB14 GNL3L RFC1 MAGT1 BHLHA15 THRAP3 COPE TFCP2 PURB FBXO24 STAT1 RPA1 TCAF1 AFDN PA2G4 DSP FN1 RPP30 COPA FBXO30 LARP4B SRSF1 SFSWAP PAK1IP1 CCDC59 VIL1 NMT1 TOX4 AGTPBP1 RPP38 PGAM5 SEC24C CHD1L TTF1 SMARCA4 FXR2 FYTTD1 MTPAP SF3B2 ALYREF TAOK1 RSBN1L NOP2 EIF2AK4 KNOP1 CUL1 NPEPPS LARP1 PARP1 PTBP3 LDHA AKAP17A RNPS1 PYCR1 DROSHA CCDC124 TNRC6A RAC1 SART3 U2AF1 TRIM25 SPATS2 UFM1 MARK2 SUCLG1 GAS2L3 SRSF2 EIF4G1 MAP7D1 CBX2 WDR33 GTPBP1 PLRG1 GDF15 DRG2 ERCC3 TAF1C SHMT2 COIL THOC2 MARK3 AHCY WBP11 UGDH REXO4 QPCTL MCM3AP DDB1 SMNDC1 TMEM33 BUB3 TMPO RAB7A LUC7L PTCD3 FMR1 RTRAF RRBP1 XRCC6 STRAP PHGDH LRRFIP1 PPFIA1 SH3BGRL2 STRBP TRIM3 TUT7 CEP170 MCAT SMARCA5 PRPF19 SRSF7 ARHGEF2 SPOUT1 DLG5 PCNA SUPT16H DHX16 PTBP1 FAM120A NAT10 PRP4K VIM ENO1 RIF1 PRMT1 GGCX SNX33 SRPK2 PRPF39 PUF60 SERPINB12 GNB1 SRSF5 SRSF9 PAWR NOL9 DPP4 PSPC1 RBM17 TCOF1 SRP68 DOCK7 TAX1BP1 XTBD1 SSRP1 SKP1 DDX18 UGGT1 RBM4B DKC1 RBM25 CCDC77 XAB2 SDC1 USO1 THOC6 PCDHAC2 CLPX RAB43 ZNF451 GLYR1 SIPA1L3 SEC16A SEC23A THAP11 SMARCB1 SNRPE GNAI3 FXR1 SRSF8 MRPS33 AIMP1 SF3B6 MRM3 UPF2 SPATS2L MYBBP1A TPX2 TRPM1 REPIN1 STON2 GTF3C4 SRP14 CFL1 RRAGD UMPS SMARCE1 NKRF ALDH18A1 RAB21 DCP2 DNMT1 NACA PYM1 FMNL2

Column: mmc1.xlsx-CoIP_with_RAF1_in_Huh7-Gene
Caption: library and investigate the potential mechanism by which HDLBP promotes the progression of HCC (**Supplementary Table 1**)  Supplementary Tables 1-3
Genes (1005): TNRC6A TIAL1 ARF1 PATL1 SF3B1 WDR6 KEAP1 SLC25A5 SRSF5 PPP1R10 TMED9 SF3B2 CRBN HARS1 RAB7A CHD1L FMR1 SERPINB12 CPSF2 PDLIM5 SPTBN1 PACSIN3 NOSTRIN PA2G4 DDX21 SUGP2 KLHL12 YBX3 FAM120A FLOT1 AGO2 FTSJ3 MARK2 RPP38 FOXK2 SUCLG1 UACA PBRM1 PCM1 CWC15 TMA16 IKBIP TPX2 SPTY2D1 TRIM71 PHB2 ESCO2 DCUN1D3 RUVBL2 CPSF1 GEMIN4 ILF2 ELAVL1 LARP4 FKBP11 TARBP2 CAPRIN1 RPL15 DICER1 OBSL1 UHRF1 PPIL4 TMPO PRP4K RACGAP1 PTBP3 MORC2 NME4 WBP11 PHC3 HERC2 KRT77 SRSF9 RBM17 GAPDH SAP18 LOX PDIA3 PRPF40A DHX15 EMD HSPH1 SF3A1 STON2 EEF1A2 PCBP1 SART3 TBK1 CDC40 WDR74 STAU2 RPP30 CPNE8 RNPS1 TRIP12 RAI14 KDM5A SPATS2L LARP4B CSNK1G1 TNRC6B NOL9 HP1BP3 PPIG NUBPL IGF2BP3 SNX33 TRIM3 DSP STOM S100A10 FBXO2 UQCRC2 CCDC106 TRIM56 WDR5 PDCD7 MARK3 A2M RPP25L PFDN2 SDC1 SPECC1L VDAC2 HACD3 TNIK THOC1 PURB BOP1 CDC42BPB ARHGAP5 STARD9 DDX23 ARHGDIA PSPC1 PHF10 CCDC47 FKBP3 SRPRA BUB3 ERH MED31 CCDC77 KRT6A SNU13 SSR4 PYM1 VWA8 SMAD9 TAOK1 ILF3 XRCC6 PRKRA RHEB TMOD1 YTHDF1 UPF2 MED19 RBM42 IGF2BP2 CLPX NOL10 XAB2 TCERG1 G3BP1 P4HA1 COL14A1 NOM1 EEF1D MAZ CCDC86 SRPK1 AKAP9 YTHDF2 PHF3 METTL13 FABP1 SON FLG2 VRK3 CFL1 SMCHD1 CMSS1 CEBPZ DECR2 ZNF451 SEC24C TSLIG3A MCM3AP PABPN1 DCD ELP1 PLOD2 LARP7 RBMXL3 RPL7 GPI SVIL PARD3 RC3H2 NPEPPS PIGK IQGAP2 HDLBP TP53 SRRM1 MRPL43 SRSF2 DDX18 ISOC1 SNRPB2 VTN KBTBD8 CAPZA2 SMARCA1 TARDBP MYH11 GPC3 HELZ2 RIOX1 S100A8 RBMX2 TBC1D8B SOD1 ATP2B4 MRM3 MARCKS ERP29 RBMX FXR1 SNIP1 PRPF39 XTBD1 CEP78 IQSEC1 EHD1 AFP MYL6 KRI1 TLN1 SPOUT1 DNMT1 CLIC1 TMEM237 SMARCB1 NOP2 AATF GTPBP1 RBM47 RFC2 TPI1 SSB SMARCD1 REPS1 THOC6 CPNE1 ARHGEF2 MRTO4 UPF3B FBXO24 CNOT1 ZCCHC17 SLX9 FLRT3 DENND1A CLASP1 BLVRB MYL6B HSPE1-MOB4 CSNK2B ACLY AMBP AP2S1 TECR FXR2 ANK2 PRDX6 RRP7A IPO9 CSDE1 RFC1 COPB1 MOGS PC U2AF2 LARP1 SRP9 BRIX1 RALA KARS1 VRK2 GNB1 FLNA RPL17-C18orf32 SRPRB LRRFIP1 LSM14A TRPT1 DAB1 TAF10 DDX27 RARS1 DEK MED27 NGDN HSP90AB1 GFPT1 SRSF8 NEMF LSM14B RFC4 NAMPT HABP4 GPATCH11 DLG5 RIOX2 VEZF1 NONO RRP1B ARCN1 DLAT PRPF19 CTSC CORO1B SNRPB FBXO46 DNTTIP1 G3BP2 HMGN1 P4HB TUT7 TCOF1 USO1 KNOP1 C5 RAB14 TAF15 MAP3K20 PRKCI EWSR1 CDC16 ACTR3 DHX37 PAWR RAMAC CPSF4 LYZ RTCB XRCC5 TPM3 DDX20 PSMB6 NKTR HAL GTF2I AHCTF1 ANXA2 NCBP1 LRRC40 IBTK PLRG1 EEF1G SRSF7 LBR ZNF574 AP2A2 DDX31 DUSP11 ZNG1F PSIP1 RAD23B SMARCAL1 NMT1 MTDH TMED1 LLPH FBXL6 TMED4 AP2A1 PLD3 MCAT SSR3 LUZP1 NUP205 GBF1 PSMA8 RRAGD REXO4 DRG2 CSNK2A1 ITPA GTF2E2 WDR36 NOP56 SELENOH NOL7 CHD7 C1orf174 CSNK1D PES1 CSNK2A2 COIL SKP1 RBM3 ESYT1 SH3BGRL2 PHF6 NOL6 HADHA MKI67 MAGT1 SIPA1L3 CPEB4 THRAP3 TCAF1 ACSL4 SEC16A VAPA TAF3 RAC1 AIP PTBP1 SRP68 GATAD2A PQBP1 NPM1 LIN28B PINX1 SQSTM1 SMARCE1 PRDX4 SNAP23 SMN1 SEC16B CKAP4 PARP1 VDAC1 LYAR PARD6B PLD1 TOX4 RPS23 TBC1D10B WDR12 NACA VIL1 SRP14 SUPT16H CTNNB1 TOE1 ALDH18A1 CNBP EDF1 SUCLA2 TJP1 MED1 NSA2 RAB1B SPATS2 CHD3 NAP1L1 GATA4 SFSWAP SETX APOB RPL30 MTPAP CKAP2L U2AF1 PCBP2 IGF2BP1 CA3 MYO1B SRRT RPS6KA3 TKT SNRNP70 SNW1 PPHLN1 LUC7L2 NPLOC4 NUP93 GTPBP10 ANKZF1 CTNND1 ATP6V1G1 RRP8 PRKRIP1 SAE1 PUF60 CYB5R3 TRIM25 PIK3C2A CHMP4B COPA RDH10 EIF4G1 CEP170 RCN2 PTCD3 PSMC4 GDF15 KRT35 NOP58 SMARCC2 LZTS2 PRPF8 NOP16 RBM45 HADHB EPHA2 ERLIN1 PGRMC2 AHCY LACTB SECISBP2L PHC2 RPL14 RSL1D1 PRRC2C HARS2 ACIN1 GOLGA8B FTL CLIP1 ATP1B1 NUCLEOLIN AGL TRMT10C CLTB NUMB MX2 EIF2B4 EBP AP2M1 NFX1 UMPS TGM2 ITGAV RIF1 NDUFA10 PRDX3 DYNC1H1 PRRC2B RAP1B SCAF4 CCNK YLPM1 PIMREG TMEM33 CLTA CHMP1A DIDO1 UPF1 POP1 UNC45A ERAL1 COL11A1 ATP13A1 YTHDF3 APTX DHCR7 SEC63 KPNA3 WDR33 DIRAS2 DENR CTSA RBM4B PAXBP1 CLINT1 RUVBL1 RBPMS RNF41 TCP1 C1orf35 LMNB1 CUL1 LRRC47 CCT5 LUC7L3 GOLGA2 WIPF2 THOC5 MYBBP1A HAX1 HDAC2 TAF9 CTCF GAS2L3 RAB6A SEC13 ITGB1 AP3M1 MAK16 AFF4 ECHS1 SSRP1 MTCL2 EBNA1BP2 RBM15B DKK1 LMO7 RPL21 RAE1 RALY PWP1 MYH9 FASN RBM7 RBM15 PPIH ISG20L2 HSPA9 AP1B1 RAB43 RBM23 AIFM1 CCDC59 TTF1 ALDOA SERBP1 GPATCH2 PRMT1 TAX1BP1 ANXA4 THAP11 SEC23A TPM4 RFC3 MDH2 CKB NRP1 STMN2 QPCTL PURA NCBP3 ANXA6 CDC42BPA ICAM1 PABPC1 CHD2 TADA2B DDX41 CDK13 REPIN1 PPIL1 FLII ARL1 NOL11 NAT10 MYH10 XPC CDC20 NKRF SRPK2 RAB5A CHD4 ALYREF RAB8A PIP RSBN1L SPMIP6 LAS1L NSUN2 CLTC AKAP8 OLA1 THOC2 GCLM ANXA5 SF3B6 KNSTRN GPKOW MEX3C LARP1B SNRPF RRBP1 NMNAT1 CD2BP2 CEP131 CCT8 PCDHAC2 PHF5A PCNP SHC3 POP5 EIF2AK2 SRSF1 WWP2 KANSL3 LAMP2 PLOD1 VSNL1 PKM NUFIP2 FARSA EIF2B1 EEF2 MTA2 TAGLN2 BMS1 MRPS33 MAGED2 SNRPD3 AKAP17A TSR1 NUMA1 WDR3 FBXO30 PPAN-P2RY11 DAZAP1 SMARCC1 VIRMA PPP1CB COMMD3-BMI1 MYL12A PRR11 EP400 FRG1 GZF1 RBM14 A1CF SNRPE TRNAU1AP FAM111A TEX10 EEF1A1 AKR1C3 CHTOP FN1 DRG1 COPE AGTPBP1 THOC3 POTEJ NRAS A4GALT LRRC8A SBSN CAVIN1 TMEM263 WRAP53 TIMM50 DOCK7 RSBN1 FBXO11 HSPA14 PPP1CC CIRBP NXT2 PRDX5 WDR82 SMNDC1 MSI1 RPS19BP1 ADH1B ADD3 PPFIA1 DHX16 NCBP2 DHX57 MCRIP2 AK4 TAF12 RRS1 RRP15 RHOC TJP2 PCK2 MPRIP GRSF1 PABPC4 FAM91A1 VCP UBE2NL MRGBP SRSF10 RAB2A CENPV CEP350 PRPF6 SH3BGRL3 TRA2A TAF1B RDX GEMIN2 AHNAK RIOK2 AFDN MPLKIP MYH13 LRRC59 STX8 RAP2A LAMP1 RACK1 AAK1 PPIB MAN2A2 DBR1 FEN1 PHGDH NME1 FTH1 STRAP DDX10 RBMS1 PRPF38B SLC25A3 TRMT6 MYO1E NELFE RAN PTRH1 SHMT2 TRPM1 DCAF7 AKR1C2 C8orf33 RBM5 RAB10 VAPB CGGBP1 PLEC WDR76 DROSHA CTNNA2 THOC7 ETFB PCNA LSM12 TAF1C MOV10 POGZ PLS3 SMU1 MATR3 FARP1 CBX3 RCL1 TRMT61A BHLHA15 SEC62 RBM27 CDK12 POP7 CC2D1A COL5A2 ANKRD17 STAT1 NUDT21 SF1 SRSF11 BUD23 KLF16 MIDEAS COL2A1 PHAX BUD31 LTV1 SNRNP40 CPSF7 TMEM97 KRT1 ATP6V1A TFG ITIH3 RCC1 NDUFS3 PCSK6 TOP1 SMARCA4 FBL RBM8A ARF4 SRP19 CSE1L SRFBP1 GLYR1 VIM PECR MT-CO2 PDZD11 RPLP1 LENG8 CHMP2A COL18A1 FARSB RBM25 ERCC3 TAF1D AIMP2 CBX8 IREB2 CEP85 MARCKSL1 RBM34 CPSF6 WRN TPM1 TUFM PYCR1 ATP1A1 MED20 MRM1 RTRAF EIF2AK4 SMARCA5 GNL2 LRRFIP2 TPM2 NUSAP1 ZNF326 ETFA NIFK AP2B1 TFCP2 TSLIG3B MAP7D1 SLC25A1 GPATCH4 GCN1 RRP1 DDX46 THYN1 PRKD3 COQ8A PDCD11 CETN2 FAM120C VDAC3 LGALS8 NAPA SERPINE1 RPA1 DPP4 CEBPA OTUD4 LSG1 FMNL2 DLST CCDC124 YBX1 LUC7L SNRPD1 PKP2 PHF2 WDR43 MARF1 IPO7 RBM19 OSBPL3 MACROH2A1 TXNDC5 SF3B5 DSG2 PEG10 STRBP COPG1 TRIR RAB21 ENO1 NPM3 ITIH2 TEFM AGPS INTS11 HSPB1 GGCX PGAM5 DCP2 PARP12 CSTA RPL34 PDIA5 RBM28 RBM26 MYH14 RALBP1 TRPM2 CGN TASP1 CBX2 LAMC1 SNRPD2 AIMP1 WFS1 ALKBH5 AP3D1 AHR CPM LDHA NOC4L DSG1 DDX6 SPTAN1 AP3B1 KHSRP EHHADH DDX52 EEFSEC PAK1IP1 FIP1L1 NXF1

Column: mmc1.xlsx-CoIP_with_RAF1_in_HepG2-Gene
Caption: library and investigate the potential mechanism by which HDLBP promotes the progression of HCC (**Supplementary Table 1**)  Supplementary Tables 1-3
Genes (762): TAF1B P4HB SRSF11 CETN2 SRSF2 CTNNBL1 HSP90AB1 BCL7B PCK2 EPRS1 LGALS8 HACD3 TPI1 MAGT1 PSMA4 DUS2 TUFM RAE1 MAGED2 EDF1 CWC15 SCAF11 TSLIG3A KARS1 ZFP91 RIOK2 AFF4 TRIM56 CHD1L WDR83 DHX57 FMR1 CEBPZ SPTBN2 PLRG1 SOD1 MRPS2 RBM19 DDX18 PTRH1 DEK TRIR MTA2 HMGN1 DECR2 PSMA6 AVEN DNAJC9 FTSJ3 GAR1 LAD1 ALKBH5 RSRC1 RIOK1 ISOC1 TRIM14 ATP6V1A PQBP1 MCAT DIDO1 CTNND1 RUVBL2 CTSC ELOC LACTB NMT1 SRSF1 PA2G4 SNU13 HMMR LYZ SF1 POLDIP3 PCF11 EIF4G1 EEA1 AKR1B10 UNC13B DKC1 MAJIN CMSS1 ACIN1 CDK11B LSM12 NUMA1 VARS2 RFC1 GTPBP10 CSDE1 FKBP3 ISG20L2 AHNAK MRPL55 MED18 POP1 SRP68 THOC3 MYH10 AP2S1 CLASP2 CLIP2 ASGR1 SRRM1 TMPO USP10 KRR1 PGRMC1 CNP UBE2N FBXO2 LGALS3BP BCKDK HADHB ADD1 GTPBP4 GNL3 DHX15 TXNDC5 GADD45GIP1 RNASEH1 ANKZF1 NCBP2 TKFC MRM1 MYL6B UGDH SMARCA1 HAGH ARL1 TCOF1 PEDS1-UBE2V1 EMC7 RPL17-C18orf32 DDX56 OAS3 FAM133A QKI CHTOP DIRAS2 C2orf68 SMNDC1 TXLNA PPIG PDCD11 IGF2BP3 TAOK2 CPSF6 COXFA4 TARDBP ARF1 SRSF7 METAP2 TRIP4 TOE1 PTCD3 NKRF TMEM97 CNBP PGK1 NPEPPS DDX10 TEX10 VRK2 MGST1 PHF2 NRDE2 ZNF207 DICER1 RAB19 NGRN KHDRBS3 MGME1 RAB18 C1orf35 IGF2BP2 OBSL1 WDR55 ECHS1 EBNA1BP2 HMGN2 STOM WDR74 AUH PUM3 PRRC2C POLR2K MOGS DTD1 DDX23 CCNK SERBP1 IGF2BP1 FXR1 BRCC3 SLX9 PRDX5 TRMU RAB2B FASN ICAM1 NIFK PRDX6 PPP6C FAM120A PRR11 GOLGA2 GAPDH RPL14 MT-CO2 RAB2A YTHDF1 SMARCA5 MYH14 NEMF NHP2 RAB5A ELOA RAF1 SMARCC1 PWP1 KPNA3 ACTN3 WDR82 PRPF6 APOB CAPNS1 RACGAP1 DHX37 ACADSB EXOSC9 MDK TEFM LDHA EIF2AK2 CIDEA LARP7 RAB5C MED4 THYN1 CSNK1D P4HA1 CDK12 SMARCC2 XTBD1 NAF1 SNRNP40 DDOST NME1 NUFIP2 MRM3 AGO3 WDR77 FAM50A PRKRA APMAP LUC7L3 LIN28B ASCC3 RAB7A TIMM23B PABPC4 TASP1 STAT1 DDX3Y AP2M1 CPSF7 NUDT21 COBLL1 SRPRB GLYR1 DRG1 NUDT16L1 PCBD1 ARCN1 YBX1 LARP1 LAMP2 SRP19 CDC40 TRUB1 SDF4 UBE2I PLOD1 RDX FBL BCLAF1 F2 RRP15 THRAP3 SUMO3 TSFM RBBP4 AK4 BUB3 SMOC1 YBX3 PACSIN3 AKR1C3 FARSA RBPMS PSMA3 SRP9 MORC2 SNAP23 NOC4L SMN1 CIRBP NELFE DCD MRPS27 RAB8A CD2BP2 MRPS12 SPIN1 DDX28 YTHDF2 RBMX PES1 RAB1A EEF1A1 PDZD11 RAP1B MUC5AC UPF3B YTHDF3 PTRH2 HDLBP SEC23A PARP12 ACOT13 ERP29 ECH1 COX20 TSR1 SSRP1 LUZP1 MCTS2 NACA SART3 CHD4 TRIP12 LUC7L2 PUF60 UCHL5 PRDX3 ENO1 PPIH STRBP PPIB GFPT1 AKAP8L LSG1 DDX27 PARD6G CLPB RCC1L KTN1 LARP1B TSLIG2 CWC25 MATR3 RFC3 EHHADH STAT3 TCP1 GNL2 PLA2G2A MPDU1 SPATS2 PHB2 RPL21 METTL17 PHF6 LRRC47 SEC24C HM13 CENPV RRBP1 ATP6V1G1 NKAP PRPF8 VIRMA MIEF1 MBD3 ATXN10 SERPINE1 HSPA9 BACC1 PEG10 MTCL2 MRPS33 SRRT PDIA5 EEF1G AP3M1 BHLHA15 THAP11 KBTBD8 NAT10 TFIP11 RIOX1 LUC7L MRPS10 RACK1 GALK1 PECR SRSF10 ATP5F1A NOP10 MECP2 C1orf174 PARP1 RAN LASP1 SMARCB1 HNRNPC STAU2 APOBEC3F MSI2 BRD7 TALDO1 INO80C UPF2 PRPF38A KHSRP GATAD2A FAM76B A1CF NONO UBAP2 GRSF1 C8orf33 SMARCD2 CLTC CUTA CPSF1 PEG3 RSBN1L FARSB SRSF9 RSRC2 CAPRIN1 ATP1A1 CRIPT TFG SRSF5 HAX1 BCCIP TCEA3 DYNLRB1 MYH9 MBNL3 PSPC1 VAPA PABPN1 GRN SLC25A1 BDH1 PCNA VIL1 AIMP1 CACTIN SLC25A11 CDK2AP1 BAZ1A BAIAP2 C4B FRG1 PTBP1 LARP4 APOA1 A2M TRUB2 MOV10 SEC13 TRIM71 SEC61B SPTY2D1 MRRF SAP30BP CKAP4 HMGA1 PHGDH DARS1 DAZAP1 SPCS3 PSMA8 SRP14 FIP1L1 NSDHL GNAS RCC1 RPLP1 SIRT7 KNOP1 PFDN2 MRE11 AGK NKAPD1 THOC1 DECR1 XRCC5 PFN1 TUBGCP3 RTRAF MRPL32 LTV1 SHMT2 CFAP20 HABP4 RSU1 LARP4B ERH SSB EEF2 AVL9 RARS1 SON BUD23 NAP1L1 NARS1 CUTC YLPM1 RNF2 FEN1 RAB10 MYO1E TRIM25 SSBP1 RALY NAA40 HEXIM2 PHF10 RPUSD3 HLA-C WBP11 SLC25A3 PPP1CC TIMM44 TJP1 LRRC59 PSIP1 G3BP2 EEF1D RBMS1 CFL1 DKK1 ALDOA TAF15 SAMHD1 ARPC4-TTLL3 LLPH NTHL1 UBAP2L ATXN2 RUVBL1 AKR1C1 PRMT1 VDAC2 AP2B1 CPSF4 MRGBP TFB1M PDIA3 MRTO4 INO80E SLC1A5 MAP4 AIMP2 MYBBP1A PRPF38B DRG2 FNBP4 SARS2 EEFSEC PHAX HNRNPA2B1 MAP7D1 HARS2 PRP4K UHRF1 CGGBP1 OLA1 TJP2 RPN1 LAMP1 XAB2 CCAR1 STRAP WDR5 POLG2 MTFMT ETFA SDAD1 COQ8A CNN2 CSNK2A1 APTX LYAR ZNF326 ELAVL1 SERPINA5 TUT7 PGAM5 CEP170 GTPBP1 PABPC1 DDX46 TFPI PIN4 PAXBP1 DAD1 PRPF40A ALYREF SNW1 TOX4 PFDN6 ATXN2L B3GALT6 COPE TPX2 MEAF6 ARHGEF40 PAK1IP1 PKM LSM14A PHC2 ARF6 POP7 BIRC5 FAM32A SUCLG2 MBD2 ABHD14B AKAP17A CRNKL1 RSBN1 GRPEL1 DPM1 APRT NOP2 ELP1 DDX31 CAAP1 RFC2 MYL12A ABT1 TCHHL1 ERAL1 NMNAT1 USP12 TNIK LBR GDF15 MRPL58 FXR2 PBRM1 ALDH18A1 FBXO21 YWHAQ AHCTF1 RAMACL PCBP1 EPB41L2 PDCD5 HADHA RFC4 PSMC4 ASPH PDHA1 RCN2 SPATS2L EML4 NCBP3 DNTTIP1 FTSJ1 NXF1 MRPS28 DHRS2 SPOUT1 REPIN1 FN1 DDX52 RNPS1 PYCR1 PLD1 VEZF1 PRPF19 HP1BP3 S100P MFAP1 TSLIG3B PGRMC2 TRAP1 ASCC2 EIF6 RAB14 AIFM1 HSPA14 IKBIP BCAS2 CASC3 ACAD11 MKI67 SMARCA4 ANKHD1 HCFC1 ILF2 DDX6 MGST2 TFAM AP2A1 VDAC3 SMARCE1 RAB5B WDR76 TSSC4 BUD31 ASNSD1 EXOSC10 CPNE1 TCERG1 SKP1 CCT8 STAU1 PNPT1 AURKAIP1 MTPAP CCDC59 SRP54 EPB41L5 DDB1 MARCKS ATP5F1B SULT2A1 UPF1 NOSIP RAB17 PDCD6 ARF4 MTDH CHCHD1 NCBP1 DNAJB9 NQO1 SYNJ2BP-COX16 CPNE7 LMNB1 LSM14B PDCD7 ANXA5 AP3D1 SLIRP PCBP2 MSL1 CRYZ HSPB1 ANKRD36B VTN DDX41 SUCLA2 SRPK1
